Paper: PMC11943588
Gene lists read by software from the paper's tables and supplementary files (Rummagene). Names were converted to human gene symbols, whatever the organism studied; row order is not kept.

Column: medicina-61-00528.nxml-Table_1-Abbreviation
Genes (5): CD34, VWF, CDH5, GAPDH, PECAM1
